Paper: PMC11421292
Source: Rummagene, which extracts columns of genes from supplementary tables. Genes are given as human symbols even where the study used another organism, and not in the table's order.

Column: MBT2-17-e70021.nxml-TABLE_2-Mixture_name
Genes (8): HDAC10, HDAC4, HDAC8, HDAC6, HDAC2, HDAC5, HDAC9, HDAC3
